Paper: PMC12144059
Gene lists read by software from the paper's tables and supplementary files (Rummagene). Names were converted to human gene symbols, whatever the organism studied; row order is not kept.

Column: 10528_2024_Article_10803.nxml-Table_1-Gene
Genes (10): CFP, CLEC1B, CLEC4G, CLEC4M, FCN2, FCN3, LYVE1, MARCO, PAMR1, TIMD4

Column: 10528_2024_10803_MOESM1_ESM.docx-0-Target_Gene
Genes (10): CFP, CLEC4G, CLEC4M, FCN2, FCN3, GAPDH, LYVE1, MARCO, PAMR1, TIMD4
